Paper: PMC12706798
Source: Rummagene, which extracts columns of genes from supplementary tables. Genes are given as human symbols even where the study used another organism, and not in the table's order.

Column: v1.xml-Table_1-Up_regulated_DEPs
Genes (20): A2M AMY1A APOA1 C3 C4A C5 C6 C9 F2 FN1 HBA2 HBB HP ITIH2 LUM SERPINC1 SERPIND1 SERPINF1 SPP1 THBS1

Column: v1.xml-Table_1-Unnamed_3
Genes (20): ANP32A ANP32B ENO1 F10 H2BC14 H4C8 HMGB1 HMGB2 HSP90AA1 ITGAL KRT10 LCP1 MSN MYH9 NPM1 NUCLEOLIN PTMA RAP1A SET YWHAZ
